Paper: PMC4349868
Source: Rummagene, which extracts columns of genes from supplementary tables. Genes are given as human symbols even where the study used another organism, and not in the table's order.

Column: pone.0118672.s006.xlsx-Sheet1-Table_S1_The_three_core_gene_sets_representative_for_DEGs_ProgGenes_and_ProgNGenes_by_network_analysis
Caption: important than other less connected nodes, were selected as the core network gene sets (**S1 Table**)  The three core gene sets representative for DEGs, ProgGenes and ProgNGenes by network analysis.Genes at top 5% of the networks, which should be more important than other less connected nodes, were selected as the core network gene sets.(XLSX)  Click here for additional data file
Genes (42): ALB AR ATIC BIRC5 CAT CBS CCNB1 CD4 CENPA CHEK1 CKAP2 CYP2B6 CYP3A4 CYP3A5 DTYMK FEN1 FOS FOXM1 G6PD GMNN GMPS GOT2 HADH HAT1 HMMR HSPA4 IGF1 KNTC1 MAPK1 NME1 OTC PBK PCLAF PCNA PKM POLD1 PSMD14 RAN RFC4 RRM1 TYMS UCHL5

Column: pone.0118672.s006.xlsx-Sheet1-Unnamed_1
Genes (45): ACTG1 APOE ATP5F1A CAT CCNB1 CCT6A CD4 CYP2A6 CYP2B6 CYP3A4 DECR1 DKC1 EEF1E1 EGFR ELF3 ENO2 ESR1 FH G6PD GOT2 HADH HDAC3 HIF1A HSP90AA1 HSPD1 ICAM1 IGF1 JUN KIF23 KNG1 MDH2 NDUFAB1 OTC PKLR PKM POLD1 PPARG PRKDC RAN SDHB SHMT1 SNRPA1 SOD1 SUMO2 TF

Column: pone.0118672.s006.xlsx-Sheet1-Unnamed_2
Genes (27): ALPL CD44 CXCR4 H2AX HDAC2 HIF1A IDE LCP2 LYN MSH6 NTS PIK3CB PRKDC PSMD10 PTK2 RPS6 SOD2 SRSF1 SSB THBS1 TP53 TSPO TXN TYMS VCAM1 XPO1 YWHAZ

Column: pone.0118672.s014.xlsx-Sheet1-Unnamed_2
Caption: P125 and 10 out of 14 genes in PN12567 are annotated as druggable targets (**S9 Table**)  Genes annotated as druggable targets in P125 and PN12567.10 out of 11 genes in P125 and 10 out of 14 genes in PN12567 are potential drug targets.(XLSX)  Click here for additional data file
Genes (19): CXCR4 EGFR HDAC2 HIF1A HSP90AA1 IGF1 JUN LYN MDH2 PKLR PKM PPARG PTK2 RPS6KA1 RPS6KA4 SDHB TP53 TYMS VCAM1
